Source: Rummagene, which extracts columns of genes from supplementary tables. Genes are given as human symbols even where the study used another organism, and not in the table's order.

Genes (8): CD19, IL3RA, NCAM1, PTPRC, CD34, CD4, PROM1, CD8A
Column: JBB2012-572821.nxml--Human_CD_antigens
Caption: and in terms of cord blood banking to reduce storage of ineffective blood units (**Table 1**)  Important surface markers for quantification of human umbilical cord blood contentCD3CD4CD8CD11cCD17CD19CD25CD34CD45CD56CD123CD1337ADDLin1HLA-DR

Paper: PMC3509718
